Gene lists read by software from the paper's tables and supplementary files (Rummagene). Names were converted to human gene symbols, whatever the organism studied; row order is not kept.

Genes (9): CMA1, PGR, ESR2, ESR1, AR, GBA1, THRB, ALB, MAOB
Column: DataSheet1.docx-1-Overlapping_target_protein
Caption: Click here for additional data file

Paper: PMC8267468
